Paper: PMC10017504
Source: Rummagene, which extracts columns of genes from supplementary tables. Genes are given as human symbols even where the study used another organism, and not in the table's order.

Column: 41587_2022_1505_MOESM9_ESM.xlsx-Supplementary_Fig_4a-Unnamed_1
Caption: Statistical source data for Supplementary Fig.4
Genes (40): ZNF664 DBNDD2 FDFT1 ERH HEXA IGBP1 AMFR H3-3B NDUFB3 TOP2A TRIAP1 ATP6V1A HSP90B1 RPL37A NRDC EIF5 ILF3 TES SCP2 FUCA2 NAP1L1 FKBP4 ELP2 CDC6 AGPAT5 TMEM167A ANKRD53 BIRC5 M6PR NSMAF DBR1 DKC1 PPP1CB JPT2 DSTN RBX1 SYNCRIP INTS1 EIF4G2 KTN1

Column: 41587_2022_1505_MOESM9_ESM.xlsx-Supplementary_Fig_4b-Unnamed_1
Caption: Statistical source data for Supplementary Fig.4
Genes (38): YWHAQ PPP1CB GTF3C6 ERH FUCA2 FKBP4 TES ATP6V1A DKC1 H3-3B DBR1 PFKP ANKRD53 NSMAF EIF5 KTN1 NAP1L1 M6PR ELP2 CDC6 SCP2 TMEM126B RBCK1 HSP90B1 JPT2 TOP2A EIF4G2 FDFT1 ZNF664 BIRC5 TRIAP1 TMEM167A AMFR SYNCRIP RBX1 DSTN AGPAT5 ILF3

Column: 41587_2022_1505_MOESM16_ESM.xlsx-Fig_3b-Unnamed_3; 41587_2022_1505_MOESM3_ESM.xlsx-Supplementary_Table_7-Unnamed_2
Caption: deposition25–27. Most other PUS enzymes are thought to be stand-alone enzymes that function without snoRNAs9,2**8**  Supplementary Tables 1–23
Genes (759): EIF4H MRPL21 SPCS1 TUBA1A SH3BP5L GRB2 SLC7A5 NCOR2 CNOT12 NIBAN2 LAPTM4A ARHGAP35 NOP14 SYNPO SHC1 HNRNPR GNA13 UQCC3 PGD NUDCD3 WNK1 HARS2 TESK1 PSME3 IGF1R RBM47 DUT UNC93B1 WWTR1 AGPAT5 LTBP3 GAA HGS RNF216 PLCXD1 NF2 SFN DNM1L CDC25B TTL DHCR7 SLC35B1 FN1 NPTX1 NUCB1 CCDC85B DAZAP1 WWC2 ANKLE2 RTL8A B3GAT3 ZBED1 TNRC18 RAC1 IGF2BP1 FADS2 TSEN34 TNFAIP2 POLE PLCD3 RBCK1 TBL3 SAT2 YWHAQ AK2 RPL28 RPL10 MYDGF GSK3A SLC2A4RG YBX1 ZMAT2 DYNC1H1 FTL PSAT1 GRHPR IER5 SF1 ANXA2 KRT18 UBAP2L RNF149 SEC61A1 MGAT4B KRT80 KHSRP KATNB1 MSN ERF NOMO2 LMNB2 METRN MRPS2 LZTS2 INTS1 RPL15 TES CDC42EP4 NRG1 MSH2 SMAD3 SPATS2L HSP90AB1 CAPRIN1 PRXL2B PPP1R9B GFUS GAPDH CLTC EPHX1 PUF60 NIP7 MPZL1 TGFBR2 INO80B G3BP1 GRWD1 CTNNB1 ERLEC1 GNB5 TLN1 PTGES2 PIEZO1 SCAF1 RBM23 SMARCE1 GALNT10 ZNF768 HEXA CIT CKAP5 BCL9L FASTKD4 CHLSN UBQLN4 MAFG MYO1E ZFAND5 CHMP6 THOP1 HSF1 DAPK3 UQCRQ PSMB2 BOP1 PGAM1 YWHAZ WAC PRC1 PRKDC KCTD1 GTF3C2 SERBP1 KRT83 POLR2A PSMD11 ZBTB7B RHPN2 CSTF1 LTBR DROSHA POLD2 PRR13 KCTD3 NOP16 ERO1A RBMXL1 BUD31 EFHD2 CTDNEP1 FOXM1 SLC29A1 OSGIN1 AP1M1 LONP1 HNRNPAB MRPS7 KRR1 DHX57 COL7A1 MYO10 DCTN3 WDR5 RBFOX2 ASAP1 KRT19 ALDH3A2 CHD3 HSPBP1 RAB5IF CAVIN1 PTP4A2 NLN MPG COTL1 CSGALNACT1 LMF2 MLLT1 AGRN PHC1 MRPS16 ELOB ITGA3 PTCD1 RECQL4 ERH TP53I3 SLC25A1 ADAM9 JUN HNRNPUL1 RP2 LIF METTL16 HMOX2 CDC42 S100A10 THBS1 GALNT14 DOCK5 MCM6 DVL1 LARP1 APLP2 UBR4 WDR45B SEPTIN2 HSPG2 ALDH3A1 CPSF6 RPS23 EGFL7 MITD1 PGGHG NRDC IARS2 TPR CENPM RNF167 SPTAN1 DKC1 SCARA3 RSPO3 PFKP MFGE8 WARS1 USP9X RBM42 IRF2BP2 ANKRD52 MMP24 EIF4EBP2 TM4SF1 RPL22 NXN TGM2 DDX21 MEIS3 KIAA0930 XPO1 TM9SF3 MRPS10 SMG5 ARPC2 DIAPH1 H2AZ2 IK LAS1L RBM12 ATIC CYREN LRPPRC C19orf53 RRP12 RNF187 MBD3 PJA2 TIMP2 AEN MYC TTYH3 PPAN E2F1 ATP5MJ ALKBH7 PLK1 ABR POLR2L MPRIP LAMB1 CAPNS1 PRPF8 AGO1 ESYT2 RPL35A CDC42EP1 YWHAB SEPTIN9 KMT2B AMZ2 DNM1 RNF114 ANTKMT TFRC EIF2AK4 LIMCH1 RRM1 GSDME HNRNPL RAB11FIP5 ZFP36L1 EEF2 PFDN1 OCIAD1 SAMD4B AKR1C4 DCAF6 FBXL18 RAB34 C1orf159 APP SRRM2 SEC63 NOMO1 CLN6 TNFRSF10B BZW1 KMT2D HSPA4 TUBA1B CHMP2A KCTD15 SON PFAS AXL DDB1 ICMT ATP6V1G1 F8A2 EHD1 SEPHS2 MYADM TIMELESS BAD PDXK PTPN1 MAP4 ATN1 PRRC2B BCL7C GTF3C6 TGIF1 GTF2H5 MAP4K4 FAM168B EIF4A1 MED13L FOSL2 RRBP1 ANAPC5 NDST1 OCRL EGFR ARL6IP1 NAA38 VKORC1 IMMT NACC1 DST CELSR1 MRPL58 TAF9B C2orf68 AXIN1 LRRFIP1 ABHD4 DHCR24 ANP32A TAGLN2 SLC26A2 ALKBH5 PHF20 TBC1D10B ZNF598 ARL1 DGKZ PGAM5 SGSM2 SMARCC1 MAP7 COL4A2 ACBD6 METTL13 EIF3A CALR RRM2 INTS15 CASC3 CCNI CUEDC1 VARS1 NOLC1 TM4SF18 SMOX AP1B1 PRRC2A POLG WDR62 FBXO21 LMCD1 EIF5B FLNB MYH9 EIF1 GLIS2 FLII METTL2A SLC25A43 PGRMC2 SUZ12 CLSTN1 PKN1 SERPINE2 EPHB2 DNMT1 KCMF1 NCKAP1 PTGES3 PWP1 EIF4G1 FADS1 SLC2A1 SCO1 GTF3C5 ANKRD33B KIF4A SND1 MKI67 TSR3 ARRDC1 HMCES SF3B2 DLEC1 PTPRJ STAG2 PRMT2 GTF2F1 NR1H2 RBX1 FZD2 MTCL1 POLDIP2 AHNAK CMTM6 AMOTL2 EPS8L2 BAG6 OS9 GADD45GIP1 HSPA2 NEK6 EEF1A2 STC2 KIF1C BCAP31 ATG3 TIMM22 NASP HPS3 EIF3B POLR3C CCDC85C MARVELD1 PLEKHG3 CYB5B SLC75A1 RPUSD1 BAK1 ESYT1 ARFIP2 PSAP KRT81 THAP4 TRAF3 SNRNP25 TMEM165 TGOLN2 APMAP DRG1 HMGB2 SOX12 SQSTM1 CTNND1 PCBD1 DAPK1 IPO9 FKBP1A NFIC SEPTIN10 EWSR1 POLR1A MED1 UBTF ARGLU1 CDC6 SAFB2 DAG1 MED13 AKT1S1 RAI1 IGFBP6 MYO1C HMGA1 CLIP1 VCL USF2 VPS51 SNU13 KRT86 CAND1 PIK3R2 ARF5 SCP2 CCND3 YARS2 PRKCA ENTR1 GART CALM1 NACA SCRIB TEAD1 SPR POGK ARF3 BCAR3 CTNNA1 BTBD2 H3-3B RPLP0 VCP UBE2I GRSF1 INF2 CIC SHARPIN ATRN AGPAT3 TCP1 GTF2I SPNS1 MEGF8 ITPK1 BAIAP2L1 TIMM13 FBN1 CDS2 TNS3 CDR2L GDI1 MRTO4 ABHD17A KIFC3 UBA2 FJX1 TAOK1 SLC38A10 SLC5A6 UBE2M BAX LAMC1 DLG5 DIMT1 HSP90AA1 MFSD12 ANKRD40 GNAL FLNA YME1L1 WDR6 EML4 ZBTB7A DHX15 MRC2 TWSG1 CD2BP2 ROCK1 CPSF1 UNC119B CUL3 CLPP SACS BRD2 TWIST2 BIRC5 AKR1C2 FASN TMEM109 FBLIM1 SIPA1L3 ADIPOR2 RPL19 EDC3 ZNF316 CDH4 PLAA DTX2 DCBLD2 ATP5MC2 JAG2 NDUFV1 PCBP1 SEC16A EMP3 FKBP4 CELF1 PPM1B CYC1 HSP90B1 NUDT1 SERPINE1 TRIB3 NRBP1 SLC1A5 SMC3 IAH1 SYNC NQO2 GIPC1 GDI2 MGAT1 MCFD2 STAT1 THOC3 CDC37 TCF25 TIGD5 SLC6A6 AP2B1 EPHB4 TPM1 TMEM219 ACTB NTHL1 TCOF1 ANAPC13 CHD1L NDUFB3 PEG10 SKIC8 RBBP7 LAMA5 MAFK TPRA1 ANAPC15 DDHD2 RPL36 FKBP2 SRXN1 STK11 TPCN1 BCL2L2 EPHA2 NOP56 ZNF664 ACTR2 PLEC LEMD3 TPM4 MGRN1 AHCYL1 CRIP1 BCAM CANT1 NCAPD2 CCT7 JAG1 DYNC2I2 MARCHF8 ATF4 TRIP6 MBOAT7 AMFR CCND1 ESRRA ALDH18A1 BRI3 FAT1 PRSS23 HIP1 KLHL5 ERCC3 PFDN4 SSR2 CLTA GNG12 STT3B MFN2 CACYBP MORF4L2 CLPTM1L KIDINS220 PTPRF ATP5F1D NECTIN2 ACTG1 PAPPA GPC1 NUTF2 RAP2B MPDU1 RAD21 CSK SIGIRR ARHGAP23 FBXW5 VAMP3 LEPROT CEP170B PRELID1 UBB PARP4 ANLN LAPTM4B CYRIB MLF2 TEDC1 MAP2K3 ADA ZNF579 TMEM94 SNRNP200 ADAM10 ITGAV SCD IRF2BPL MET FTSJ3 SLC4A2 TRAPPC12 MAP3K11 MTDH NUP210 MLEC TRNP1 ERGIC1 ACOT2 FAM199X SLC38A1 CTDSP1 ATP2A2 MLPH NEDD9 DBNDD1 TAX1BP3 NUCLEOLIN CNP TP53I13 PELP1

Column: 41587_2022_1505_MOESM16_ESM.xlsx-Fig_3b-Unnamed_8; 41587_2022_1505_MOESM3_ESM.xlsx-Supplementary_Table_5-Unnamed_2
Caption: deposition25–27. Most other PUS enzymes are thought to be stand-alone enzymes that function without snoRNAs9,2**8**  Supplementary Tables 1–23
Genes (503): FSCN1 GLUL RNF187 PLD3 GTF2H5 MYO1C RNF167 MPDU1 EEF1G ATG3 DAB2IP TPM4 BCL9L ATAD3B NEK6 DHX30 SLC2A4RG RAET1G PTPRF BCAP31 PIK3R2 TUBA1B NOC2L PSAP GANAB TGFBI CDC20 BOLA2B PFKP PSMD13 SNU13 ATP5F1D SND1 SMARCC1 UBE2O MKI67 YBX1 PRDX4 C2orf68 IGFBP7 MARCHF6 DNER PXDN FZR1 MRPL3 DHRS3 BTBD2 VARS1 APP POLE4 GNB2 COL4A2 AGRN NUP210 CIZ1 AKT1S1 GNS PFKL C1orf159 RASA3 A4GALT GBA1 OCRL MYC MGAT4B ASNSD1 TUBGCP2 NIBAN2 CDC42EP4 AGPAT5 NFX1 LY6K SPAG5 GALNT2 PTPRJ KRT19 CTDSPL PRKDC RPL7 HDAC6 DCTN3 NDUFB3 SLC25A1 ANAPC13 PARP4 C1orf198 HNRNPL PCBP2 CNOT12 SPTBN2 PTBP1 DHPS PC RPS16 OAZ1 VAMP3 FBN1 BCL7C PPAN RPN2 CDC25B RPL29 YWHAQ RBMXL1 SNRNP200 SCARB1 COL5A1 TAGLN2 AHNAK MFN2 PRSS23 WIPI2 VEGFA SH2B1 NFE2L1 DRG2 ATP5MJ NRDC PSMB2 GHITM PDE3A RPL35A ARF3 CNOT1 BIRC5 RPUSD1 UBQLN1 TEAD1 SEPTIN2 KIF26A GTF3C2 LDHA TNFRSF1A ALDH3A2 MBOAT7 CNPY2 PRR12 CLTA NPM1 TPI1 RABGAP1 SLC2A1 NDUFS2 EHBP1L1 DHCR24 UBE2H WWC2 C19orf53 KIFC3 ABHD17A TIMM13 SCD NOMO2 SKP1 P4HB UBE2J2 TNFAIP1 ACTB IARS2 RAB14 SPTAN1 PLEC EWSR1 TMED10 AXL LUC7L2 MSN ACKR3 DYNC2I2 DHCR7 SDF4 VEGFB BOP1 SPCS3 EDC3 FIS1 NTHL1 ARHGAP23 EMC1 EIF4EBP2 PSMD8 RIC1 NAGA TSPAN3 B3GAT3 FUBP1 VASN PARVB MRPS2 TNFAIP2 ARPC2 TMEM161A NIP7 UBE2D2 CDC6 SUGP2 ANAPC15 C11orf58 LAMA1 RPL37A GORASP2 HARS1 PGRMC2 PKM LAMA5 CEP170B NCAPD2 CRY1 MPG ESYT2 CD2BP2 SMOC1 TTYH3 ST13 SF1 PGD NAT10 GPC1 UBQLN4 DIAPH1 TPRA1 SLC75A1 ABCA3 CYC1 RBM39 PDXK PRELID1 TP53I13 SSR2 ERGIC1 YJU2 HSPH1 STIM1 CCDC85C ACIN1 ZNF598 SORT1 EIF3B SOX12 CSNK1G2 STK25 CASC3 PDLIM5 MAFK FLNA PRPF8 PRUNE1 FASTKD4 LAMB1 SEC61A1 GRSF1 THOC3 VKORC1 SDR39U1 ZNF358 TRIAP1 ZNF664 FKBP10 GEMIN4 CHD8 C5orf24 BTF3L4 BSCL2 FAM168B PKN1 STT3B BCAM PTGFRN PHC1 MED1 MCAM CTNNA1 QKI ABLIM1 EGLN1 GNG12 TMEM238 LAMC1 RPL9 RPL15 HSPBP1 MNAT1 ATIC EMP3 DCTN1 LMNB2 FOXK2 RAD21 DAZAP1 RTN3 DDX21 TRIM44 CTDSP2 STRAP MPRIP LAPTM4A KHSRP RCC2 HECTD1 NHP2 OGFRL1 FN1 CDC42 CCDC22 ACBD6 BPGM TPM1 EPHA2 GLIS2 AP2B1 AMFR ECE1 FKBP4 ENSA ACTR2 LAPTM4B RSAD1 SLC29A1 MBD6 EIF2AK4 SGSM2 OXCT1 FAHD1 TSR3 NOL6 MYL12A EIF1 LARP1 ERF DIMT1 SLC25A23 TLN1 CTNNB1 P3H2 DRG1 SYT12 HEXA HYOU1 GTPBP1 CLPP FOXM1 SERPINE2 IPO7 MLLT1 STC2 EMC10 RBX1 NOMO1 RTL8A HP1BP3 EPHB4 H2AZ2 SCP2 ATP2A2 SFN DBNDD2 SUPT16H CDC37 CAPNS1 NOLC1 ECEL1 USF2 TXN PMPCB NUP188 KCNK15 GIPC1 POLDIP2 HEXB CLPTM1 SRRM2 LTBP3 MYO1E CAVIN1 KCTD3 RPL22 NACC1 ERGIC3 PTGES2 TMEM248 DST PRR13 MADD BOLA2 ELOB CTSC INTS1 NBDY SNTA1 MCM5 BAD SHMT1 UBAP2L LMF2 CTSL MEST YME1L1 RRM1 HTATSF1 TAP2 SKIC8 PAICS IMMT UHRF1 SACK1H ERH C3 PLP2 LOX GNL1 NQO1 RAC1 DAPK3 PPOX AP2S1 PPP1R9B KLHL5 AK2 TNIP1 DNMT1 TP53 TWSG1 MSL1 KIF20A SPATS2L DVL1 TMEM219 CCT7 GTPBP2 ITGA3 BCL2L2 NUDT1 CRTAP PRKCSH EIF5 CELF1 ROCK2 RPLP0 LMAN2 SCAF1 TMEM109 SLC39A1 MBTPS2 DDHD2 RTL6 ALDH18A1 RPSA2 ALKBH5 FBN2 MYOF SHMT2 DNAJC17 P3H3 ANKRD52 SLC30A5 SBF1 PJA2 KRT80 DKC1 CCN5 EFEMP1 SELENOK RCL1 AGPAT3 MKNK2 KIF4A LAS1L RAP1A TLE5 CYB5B MRC2 SLC25A5 ATP13A1 KIAA1143 USP5 PGRMC1 SLC7A11 IPO9 TMEM123 PGAM1 NANS CKAP5 KARS1 CNP ACO1 PLK1 POGK TAF9B OGDH SLC25A6 TRIP6 COX14 NPNT RASIP1 EXT1 PACSIN3 SEC16A FKBP9 PPP4C OCIAD1 WDR18 MYL9 CCT2

Column: 41587_2022_1505_MOESM16_ESM.xlsx-Fig_3b-Unnamed_13; 41587_2022_1505_MOESM3_ESM.xlsx-Supplementary_Table_6-Unnamed_2
Caption: deposition25–27. Most other PUS enzymes are thought to be stand-alone enzymes that function without snoRNAs9,2**8**  Supplementary Tables 1–23
Genes (493): ERH SLC25A1 TMEM219 CRKL BRD2 CCDC22 TRAPPC10 MYO1C FBXO5 CSNK2A1 YWHAQ OXCT1 UHRF1 CNOT1 BCAP31 PTPRF SLC25A23 KARS1 ATG3 MGAT4B BOD1 PCBP2 DYNC1H1 PRKDC FOXM1 AGRN HUWE1 TP53I13 TIA1 TCOF1 RIMS3 CIZ1 DOLK CYC1 TTYH3 U2AF2 SH3PXD2A MED16 ESRRA IGF2R SETD1A TWSG1 TMED5 NEU1 FDFT1 HSF1 IMMT AP1B1 B3GAT3 ESYT2 HNRNPA1L2 LAP3 NOMO2 BCL2L2 STIM1 PROSER1 ZNF22 SNRNP200 HBS1L NVL MCM3AP HAUS6 ZNF512B NUP210 TMEM129 MCAM PPP1R9B SCML1 MPRIP NIP7 WNK1 HEXA SPTAN1 SPPL3 SEC16A EWSR1 DVL1 NDUFS2 KEAP1 TPRA1 DDAH1 RPS16 WLS NSL1 MARS2 RRM1 NUDT1 TIMM21 CDC42 PPM1F FZR1 PHF13 OCRL SLC1A5 HMGB2 NDUFB3 ATG4B MKNK2 SH3BP2 SHMT2 CMTM6 RPL15 TRIP6 CAPN10 SLC2A1 PYURF PSMB2 GORASP2 CKB PTGES2 AK2 NUP93 JARID2 SZT2 NOP14 SLC39A1 CELF1 DCLRE1A VPS35 ISG20L2 PCGF3 SLC25A36 MRPS7 RAC1 TNKS RBM42 FLNA POLDIP2 NSD1 NID1 CRTAP RAD21 TOR1A INTS1 RFNG KRAS NACC1 NRARP NAPRT POLE TSR3 PABPC4 ST13 NDUFS3 SLC11A2 MARCHF7 KIF4A HGS C11orf58 FBRS ACBD6 MADD STAT5B THAP11 BAD PPOX DIAPH1 ICMT AGPAT3 ZBTB35 ABHD17A INTS15 RTL6 MCM5 GTPBP2 STK25 PRELID1 TRIM41 PLD3 MLLT1 FRAT2 GRWD1 IFI27L1 DDHD2 MCCC2 ATP5MJ TTC3 WARS1 OGDH DBNDD2 CTNND1 ACTR2 SCRIB RHOT2 SNU13 STEEP1 ELOB CHMP6 MDK AMFR GRB2 PRPF8 ZBTB39 SORT1 DKC1 PHC1 MIMS2 USP19 RPUSD1 IQCB1 INTS14 ZNF598 MRPL52 LAPTM4A AKT2 HOXB9 CD2BP2 PJA2 SBF1 GSTK1 JUN ANAPC13 RPL28 GPX3 LAS1L IK SND1 RTN3 CEP170B DLG5 IRS4 PMPCB SRCAP PLK1 SCP2 NCAPD2 STK11 CSTB MBOAT7 PGD PINK1 CDC6 IBA57 TNRC18 CLPP THOC3 APP C1orf159 RPL29 PRUNE1 CLTA NANS FKBP4 GAA TLN1 MED9 BOLA2B SELENOK USP5 CABIN1 NTHL1 MYC RFXAP DESI1 PGGHG BSDC1 RPL9 VEGFA SRRM2 WDR62 NFX1 CYB5B SIKE1 MSN ABCA3 RNF167 SDR39U1 TPM4 CAPRIN1 SLC29A1 DR1 ATXN10 MRPS6 PCNX1 IRF2BP1 NXPE3 VPS9D1 SNAP23 ANAPC15 CTSL RPUSD4 PGRMC1 HNRNPUL2 PDCD11 OS9 NEK6 PUS1 RPL22 LAPTM4B MPDU1 MEX3C TMEM109 UQCR10 BAP1 GTPBP1 RPL19 ATF4 ARPC2 USF2 MRPS2 AGAP1 OCIAD1 AKT1S1 GTF2H5 TSPYL4 NIBAN2 AASDHPPT PACSIN3 HMGA2 CDC37 EIF4EBP2 MLEC RALGPS2 CERCAM RPL37A H2AZ2 TMEM161A AGPAT5 PFKP SLC12A9 POGK DMAC2L ZNF664 UROD MRPS33 KATNB1 HTT C19orf53 EIF3A DAG1 SLC5A6 VAMP3 ALDH3A2 FSD1 USP36 PARP4 PFKL FAM168B STC2 PDXDC1 SHMT1 DRG1 HECTD1 LYPLA1 MTHFD1L EMC10 AAGAB BIRC5 ARF3 MYL12A KIAA1143 MCTS1 HMOX2 PPP6R2 ENSA GPR137 TMEM181 SLC30A5 ERGIC3 MPG AP2B1 SLC75A1 PIK3R2 RPLP0 ZNF358 CCDC85C AMMECR1L UBFD1 PRXL2B HYOU1 PNMA8A PPRC1 NHP2 EIF3B ZNF74 CNOT12 POU3F2 ANKRD52 PSEN2 PSMD8 HSPBP1 STX3 RTL8B GBA2 DNMT1 SLC2A4RG GPT2 UBQLN4 FSCN1 FOXK2 TSEN54 EIF4G3 NOMO1 ZNF318 ATP13A1 ALG3 TRAIP HPS3 WASHC2A SETD7 GNL1 DAZAP1 KCTD3 MARCHF8 PSMD13 MARCHF6 ZFTA BACE1 MRPL47 BTBD2 STAU1 IGF2BP1 GTF2H3 MED1 XPOT PYGO2 CALM1 RNF166 PRR12 KIF1A ASPNAT DHCR24 PSAP PAQR4 COP1 RBMXL1 HSPH1 IPO7 GTF3C1 MNAT1 AMOTL1 ASNSD1 CRY1 MED13L RHOQ REXO4 TICRR SPPL2B SNAP29 WIPI2 SF1 TMEM94 ETFA WDR18 EDC3 DYNC2I2 ALDH18A1 NOLC1 LTBP4 NDST1 TRAPPC6A ZNF629 AKIRIN2 SETD3 RBX1 MFN2 MTDH CEP135 RPSA2 DHCR7 FXR1 PIGY GTF3C2 AXIN1 ATP5F1D TAF9B PXN SCAF1 GTF3C6 FEM1A SGSM2 DNAJC17 C2orf68 EXT1 NAGA DHX30 B4GALT2 ACTMAP RCC2 PGAM1 UBE2J2 ZNF579 EXOSC5 SH2B1 NR2F1 MICAL3 SPRN PGRMC2 P3H3 TRIM32 HSPA14 SEPTIN2 DCTN3

Column: 41587_2022_1505_MOESM16_ESM.xlsx-Fig_3e-Unnamed_3
Genes (73): CDC6 ZNF664 SLC2A1 SLC2A4RG DKC1 DDHD2 FKBP4 AKT1S1 EDC3 NIBAN2 TWSG1 NEK6 DYNC2I2 H2AZ2 KCTD3 MSN ATP5MJ SLC25A1 AK2 CDC42 PARP4 HEXA ERH AGPAT5 ALDH3A2 NUP210 TMEM109 OCRL MED1 LAPTM4A AP2B1 PRKDC SND1 INTS1 SGSM2 BCAP31 PSMB2 PHC1 ARF3 RPL22 PJA2 SLC29A1 USF2 C1orf159 BCL2L2 RBX1 RNF167 NOMO2 SPTAN1 NOMO1 TP53I13 DCTN3 AMFR CNOT12 TAF9B DAZAP1 NDUFB3 RAD21 EIF4EBP2 SCAF1 GTF3C2 APP PGAM1 SCP2 FAM168B POGK TTYH3 PFKP TPRA1 PSAP PGRMC2 NIP7 C2orf68

Column: 41587_2022_1505_MOESM16_ESM.xlsx-Fig_3k-Unnamed_3
Genes (99): GTF3C6 HSP90B1 PRDX4 RPSA2 PARVB SYNCRIP FKBP4 GTF2F2 IFI30 NRDC RNF182 INSIG1 SLC38A1 SSB SNX3 SLC39A1 RPS9 TRMT112 ENO1 STT3A ZFAND3 UBE2D2 YWHAQ LDHA PPP1CB SCP2 TOP2A TPM2 EIF4H NIBAN2 JPT2 MRPL3 RPL22 EIF5 TCF12 COXFA4L2 STAU1 HEXA CAPRIN1 INTS1 ATP6V1A ANP32B AGPAT5 GNAI3 DBNDD2 TRPC4AP IGBP1 FLOT1 TRIAP1 RAE1 NSMAF TMEM167A AMFR SMOX ITFG1 FDFT1 RBCK1 ERLEC1 ELP2 BCOR RBX1 TES FAU ATP5MJ UBQLN1 KTN1 CYC1 BIRC5 FUCA2 NAP1L1 AGRN PPP1CC RPL37A METTL5 IFI27L1 ERH XRCC6 TMEM126B AIMP1 DCTN1 DKC1 CDC6 DBR1 PFKP ZNF664 NDUFB3 CCT2 H3-3B SLC2A4RG EIF4G2 ANKRD53 SLX1B VPS35 DSTN MED28 ILF3 RTN3 CDH23 M6PR

Column: 41587_2022_1505_MOESM18_ESM.xlsx-Fig_5a-Unnamed_5
Genes (62): DBNDD2 ATP6V1C2 ZFTA H3-3B GTF3C6 TES RAE1 HSPA4 TOP2A LDHA SCP2 INTS1 KTN1 DKC1 SLC2A4RG SHMT2 SSB CCT2 M6PR POP7 ATP6V1A TRIAP1 RPS9 NRDC RBCK1 IGBP1 CDC6 ELP2 ADAM17 NPM1 HEXA RPL37A LPCAT3 LAPTM4A HSP90B1 ILF3 PFKP RBX1 ERH CRTC2 EIF5 JPT2 STT3A PRDX4 TMEM167A PSAP METTL5 NAP1L1 BIRC5 TCF12 FDFT1 AIMP1 AGPAT5 BCOR BTF3 FAU AMFR NSMAF TMEM126B IFI30 DBR1 EIF4G2

Column: 41587_2022_1505_MOESM8_ESM.xlsx-Supplementary_Fig_3f-Unnamed_3
Caption: Statistical source data for Supplementary Fig.3
Genes (37): CHD8 HDAC6 SPAG5 C3 IGFBP7 KIF26A COL4A2 RPL7 TAP2 A4GALT FN1 MGAT4B SLC7A11 PAICS ANAPC15 RASIP1 SHMT1 COX14 FUBP1 GBA1 TRIM44 QKI PTPRF RABGAP1 NAGA CTDSP2 VEGFB BTF3L4 PRDX4 NPNT CNPY2 DAB2IP KCNK15 SMOC1 LAMA1 RAET1G SNTA1

Column: 41587_2022_1505_MOESM8_ESM.xlsx-Supplementary_Fig_3f-Unnamed_9
Caption: Statistical source data for Supplementary Fig.3
Genes (60): SPPL3 DMAC2L MARCHF7 TNKS FSD1 TSEN54 ZNF74 AKIRIN2 MRPL52 CKB CERCAM ACTMAP RALGPS2 RTL8B FAM168B PNMA8A BSDC1 MICAL3 PPP6R2 PXN SH3PXD2A PCNX1 TRAPPC10 HUWE1 GSTK1 ZNF318 PHF13 ZBTB39 UROD RIMS3 VPS35 FBXO5 LTBP4 SCML1 HAUS6 MARS2 MCM3AP KRAS GPR137 SZT2 AMOTL1 NCAPD2 IBA57 IFI27L1 AASDHPPT WASHC2A TOR1A TICRR AKT2 CEP135 MEX3C XPOT HBS1L UBQLN4 ZFTA HNRNPA1L2 PROSER1 PCGF3 ZNF22 RHOQ

Column: 41587_2022_1505_MOESM8_ESM.xlsx-Supplementary_Fig_3f-Unnamed_15
Caption: Statistical source data for Supplementary Fig.3
Genes (28): LEMD3 PIEZO1 SMAD3 NCAPD2 SYNC ZBTB7B TWIST2 SYNPO H2AZ2 KCTD1 NF2 FBLIM1 AKR1C4 ERCC3 RHPN2 TPR SEC63 IAH1 OSGIN1 MEIS3 CDH4 RBM47 TM4SF18 AGO1 CIT RBFOX2 TPCN1 WDR45B

Column: 41587_2022_1505_MOESM8_ESM.xlsx-Supplementary_Fig_3i-Unnamed_1
Caption: Statistical source data for Supplementary Fig.3
Genes (491): LAS1L MNAT1 RBM39 RNF187 EIF3B GIPC1 WDR18 OCIAD1 ECE1 SCP2 APP SLC25A6 CTSC ANAPC13 LMNB2 C2orf68 C19orf53 SUGP2 PPAN AGRN KARS1 RIC1 DAPK3 COL5A1 UBQLN1 C1orf159 SMARCC1 MRPL3 HECTD1 MYO1E RPL35A SHMT2 PRKDC CDC6 ESYT2 PKM DHCR7 PTBP1 AMFR PARVB HP1BP3 PTGES2 TEAD1 TMEM238 NEK6 PLEC HEXA COL4A2 PRKCSH IGFBP7 FBN2 TMEM109 STRAP CTDSPL AK2 ACBD6 TWSG1 AXL NIBAN2 DCTN3 PACSIN3 ALKBH5 TMEM161A PFKP RAC1 BIRC5 ERF EIF1 SPTAN1 BCAM NPM1 TPRA1 CCT2 PRSS23 SERPINE2 SOX12 LARP1 SCARB1 NAT10 RPL15 BCL9L FASTKD4 ZNF358 DST CNOT1 UBAP2L HTATSF1 CAVIN1 MED1 EPHB4 ELOB FKBP10 RNF167 NUP210 ARF3 BCL2L2 PAICS HSPBP1 CDC42 SDR39U1 GEMIN4 KCNK15 ACO1 AKT1S1 UBE2D2 AP2B1 YJU2 SKP1 SLC2A4RG STIM1 EXT1 LOX ASDURF NOL6 FSCN1 DAB2IP CAPNS1 DDHD2 HDAC6 SKIC8 B3GAT3 CRY1 GHITM TGFBI DKC1 RAET1G ACIN1 UHRF1 RPN2 TRIM44 SLC7A11 STC2 RPL37A ATAD3B DIMT1 RCL1 RAP1A SND1 NOC2L EMP3 CSNK1G2 RAB14 SF1 ATG3 CYC1 TAF9B PGD NTHL1 DNER YME1L1 DDX21 HYOU1 HNRNPL SMOC1 SLC2A1 SLC25A23 RASIP1 IMMT BTF3L4 THOC3 PLP2 RPUSD1 KRT19 SPAG5 C3 KLHL5 MCM5 NOLC1 CELF1 GNB2 FKBP4 PGAM1 SCAF1 EIF5 RPL22 C5orf24 CLPP EWSR1 LUC7L2 CTNNA1 TNFAIP1 CCN5 SH2B1 MYL9 OCRL CDC25B ATP5F1D PRPF8 GTPBP2 STT3B H2AZ2 TUBA1B RBMXL1 YBX1 NBDY SDF4 LMF2 VKORC1 ALDH3A2 ZNF664 GTF2H5 IARS2 MSN MLLT1 ABLIM1 CCT7 PIK3R2 KIAA1143 TP53 RTL8A WWC2 FZR1 ZNF598 MADD MEST PRR13 PSAP BPGM GNS PCBP2 NAGA KIF20A ATP13A1 KRT80 HSPH1 LAMC1 FUBP1 SNU13 GNG12 WIPI2 MYC MYOF AHNAK ST13 OAZ1 PTGFRN RPSA2 OGDH CRTAP PXDN PPOX FOXK2 TMEM123 SCD KIF26A GLUL AGPAT3 SEC61A1 MYO1C ERGIC3 GPC1 RSAD1 NACC1 USP5 PARP4 SFN PPP4C LTBP3 ANKRD52 SLC30A5 EIF4EBP2 FIS1 MKI67 PPP1R9B MBOAT7 EGLN1 MBD6 CHD8 RBX1 NCAPD2 FKBP9 IPO9 INTS1 CIZ1 SEPTIN2 SEC16A DAZAP1 SPATS2L ACKR3 USF2 PSMD13 DRG1 SPCS3 EHBP1L1 PHC1 NUP188 ACTB NRDC SYT12 CLTA RPS16 EMC1 GANAB KHSRP PMPCB COX14 CYB5B DIAPH1 SSR2 ENSA BTBD2 TAGLN2 ACTR2 POLE4 RTN3 STK25 DNAJC17 SLC75A1 CDC37 GTPBP1 LDHA MCAM SACK1H DVL1 ATIC LAMA5 GRSF1 EEF1G UBE2H SLC25A1 SLC39A1 ANAPC15 OGFRL1 GTF3C2 C1orf198 TXN CNPY2 TUBGCP2 PSMB2 MSL1 LAPTM4A PDE3A CASC3 GLIS2 PSMD8 SHMT1 CDC20 KIFC3 EMC10 EFEMP1 EPHA2 P3H3 ERGIC1 LAMB1 NPNT FAHD1 VAMP3 DHPS VEGFB CCDC22 MRPS2 TNIP1 ATP5MJ LAMA1 UBE2J2 RPLP0 KIF4A TRIP6 UBE2O NDUFS2 TPI1 CNOT12 TIMM13 PGRMC2 NFE2L1 RRM1 A4GALT CKAP5 CTSL AGPAT5 RPL7 EIF2AK4 VEGFA BAD CDC42EP4 CEP170B MPG SNRNP200 ALDH18A1 PJA2 NIP7 PRR12 BOP1 NQO1 POLDIP2 AP2S1 NUDT1 P4HB MYL12A LMAN2 BCAP31 NDUFB3 P3H2 ERH RPL29 DHRS3 OXCT1 FLNA NHP2 FN1 RTL6 PTPRJ DBNDD2 RAD21 NFX1 SBF1 CLPTM1 PC NOMO2 TP53I13 TRIAP1 TMED10 HEXB ABHD17A DHX30 DHCR24 FBN1 PDXK YWHAQ SORT1 PLK1 TLN1 ATP2A2 SLC25A5 PRELID1 TNFRSF1A TMEM248 MAFK MPRIP PLD3 IPO7 RPL9 PRUNE1 SELENOK RABGAP1 DYNC2I2 MFN2 ROCK2 PDLIM5 TPM1 TLE5 PFKL MARCHF6 BSCL2 SNTA1 DCTN1 TPM4 SGSM2 TTYH3 NANS BCL7C ECEL1 SUPT16H SLC29A1 MBTPS2 PRDX4 PTPRF MKNK2 DRG2 RCC2 ARPC2 ABCA3 CTNNB1 CD2BP2 FAM168B CTDSP2 PGRMC1 SRRM2 EDC3 PKN1 LAPTM4B LY6K UBQLN4 POGK SPTBN2 KCTD3 ITGA3 QKI GORASP2 CNP TSR3 TSPAN3 GALNT2 FOXM1 HARS1 DNMT1 MPDU1 MRC2 TMEM219 CCDC85C C11orf58

Column: 41587_2022_1505_MOESM8_ESM.xlsx-Supplementary_Fig_3i-Unnamed_5
Caption: Statistical source data for Supplementary Fig.3
Genes (480): P3H3 TAF9B CDC6 SEPTIN2 PMPCB ACBD6 DR1 PHC1 TMEM109 ARPC2 RPS16 ZNF22 AXIN1 PPM1F SLC29A1 SLC25A23 CNOT12 PPRC1 MED1 TRAIP PYURF INTS14 HSPH1 CLPP ICMT IRS4 RHOQ TOR1A POU3F2 UBE2J2 MRPL47 CABIN1 DMAC2L PRR12 MED9 AMFR HOXB9 DNAJC17 ATF4 RFNG FZR1 ALDH18A1 HPS3 UBQLN4 PFKL EIF3B PYGO2 POLE NHP2 IGF2BP1 YWHAQ ACTR2 PPOX DDHD2 MYL12A RPL37A SPPL3 ARF3 PLD3 RFXAP BTBD2 TNRC18 SLC2A1 CELF1 ESRRA TLN1 POLDIP2 UQCR10 RPL22 INTS15 TMEM181 SHMT2 NXPE3 NIBAN2 MPRIP MYO1C C2orf68 CYC1 MLLT1 DKC1 SLC2A4RG GTF3C1 PXN TRIM32 MARCHF6 WIPI2 TRAPPC6A ABCA3 CDC37 FRAT2 JARID2 ERGIC3 CNOT1 CAPN10 GGA3 ATG4B SETD7 DCTN3 BACE1 EXOSC5 MICAL3 WDR18 SLC75A1 TICRR NANS STAT5B AGPAT5 PCGF3 MTHFD1L HMGB2 ISG20L2 PPP6R2 C19orf53 FXR1 PRPF8 PINK1 HSF1 SLC1A5 TSEN54 PABPC4 BSDC1 TP53I13 NCAPD2 DAZAP1 DHCR24 CCDC22 THAP11 EIF4EBP2 ESYT2 GTF2H5 SLC25A1 HBS1L GPX3 ASDURF NOP14 DIAPH1 ATP5F1D MDK USF2 MFN2 SPPL2B PNMA8A RPL29 HUWE1 RTL8B CD2BP2 MYC EMC10 KIF1A MKNK2 GRWD1 PGAM1 TIA1 SLC30A5 INTS1 CALM1 DESI1 FSCN1 FBXO5 ALG3 B3GAT3 RPL28 SH3BP2 DYNC2I2 RTN3 GSTK1 BCAP31 BAP1 WASHC2A LTBP4 NACC1 VAMP3 MCAM JUN PSMD8 TSPYL4 UHRF1 ANAPC15 MSN DBNDD2 RNF167 PGGHG AGAP1 GBA2 ZNF579 RBM42 PDCD11 ZNF512B RRM1 AKIRIN2 PTGES2 ZNF318 PIGY HAUS6 AGRN SLC5A6 ALDH3A2 ERH KARS1 ELOB SBF1 SCRIB NDUFS2 KIAA1143 ASPNAT SLC39A1 SEC16A LAPTM4B CTNND1 BOD1 CRTAP U2AF2 FEM1A SIKE1 RPLP0 GRB2 UROD FKBP4 IMMT FOXK2 AAGAB PGRMC1 SND1 NDUFB3 SNAP23 AKT1S1 CHMP6 VEGFA LYPLA1 LAS1L GTF3C2 PTPRF ZBTB35 NOMO2 EIF4G3 CSNK2A1 IK PIK3R2 NRARP NEK6 MCTS1 DDAH1 NSL1 RPL9 OS9 NTHL1 PGD MIMS2 MRPS33 DVL1 PCBP2 MARS2 ST13 STK11 PHF13 AASDHPPT RALGPS2 ANKRD52 PCNX1 TSR3 NSD1 HMOX2 PAQR4 AMMECR1L RAC1 TMEM94 MRPS6 RPUSD4 FAM168B CTSL ZBTB39 TWSG1 MADD MTDH NVL MLEC STIM1 ATP5MJ MRPS2 TPRA1 HECTD1 MCCC2 CDC42 ENSA STK25 ATP13A1 SLC11A2 CMTM6 EDC3 GTF2H3 APP HSPA14 PJA2 ZNF629 NDUFS3 PRELID1 RHOT2 SCP2 RTL6 MPDU1 NAGA IQCB1 TMED5 USP5 TMEM129 OCRL MARCHF7 CEP135 PROSER1 EWSR1 CLTA SRRM2 PSEN2 IRF2BP1 TTYH3 TPM4 ZFTA IGF2R OXCT1 BIRC5 BAD ETFA TIMM21 DHX30 NUP93 PGRMC2 HEXA PACSIN3 FOXM1 SHMT1 GTPBP1 EIF3A HNRNPA1L2 SLC25A36 GORASP2 RAD21 SGSM2 PPP1R9B CKB SCML1 FLNA GAA NOLC1 SF1 NDST1 KRAS PARP4 LAPTM4A CIZ1 STX3 ZNF358 STAU1 VPS9D1 ATG3 AP1B1 AGPAT3 DYNC1H1 DCLRE1A SCAF1 CERCAM HMGA2 PRKDC THOC3 OCIAD1 COP1 ACTMAP SELENOK KATNB1 NR2F1 PFKP MBOAT7 HGS TCOF1 LAP3 TTC3 CRY1 SETD1A RCC2 RPL15 HSPBP1 RPSA2 KEAP1 WARS1 SPRN TRAPPC10 AMOTL1 TMEM219 AKT2 NFX1 NID1 H2AZ2 GPT2 AP2B1 UBFD1 CYB5B RPL19 FSD1 PSMD13 KCTD3 PUS1 CCDC85C DNMT1 CRKL DRG1 EXT1 USP36 RBMXL1 IBA57 PSMB2 MPG WDR62 ANAPC13 SH3PXD2A SDR39U1 GTPBP2 WNK1 VPS35 NUDT1 STEEP1 USP19 KIF4A PRUNE1 SNU13 B4GALT2 ATXN10 C11orf58 OGDH GTF3C6 SORT1 MCM5 SPTAN1 MNAT1 TMEM161A SNAP29 SZT2 HTT AK2 HNRNPUL2 CAPRIN1 MCM3AP ZNF664 FDFT1 DAG1 CSTB TRIM41 WLS RIMS3 DHCR7 BCL2L2 TRIP6 RNF166 ZNF74 MED13L DOLK NIP7 POGK SETD3 TNKS PSAP RBX1 NAPRT CEP170B PLK1 XPOT HYOU1 ABHD17A SRCAP FBRS NUP210 SNRNP200 C1orf159 MEX3C RPUSD1 ZNF598 MRPL52 STC2 SH2B1 GPR137 PRXL2B IPO7

Column: 41587_2022_1505_MOESM8_ESM.xlsx-Supplementary_Fig_3i-Unnamed_9
Caption: Statistical source data for Supplementary Fig.3
Genes (731): PTGES3 HSP90AA1 PTPRF MET AGRN CALR POLR1A GLIS2 SKIC8 LEPROT DKC1 RNF187 MGRN1 EHD1 MPG AMOTL2 HNRNPL MAP3K11 CYB5B ALDH18A1 ANKRD33B NUTF2 RAB11FIP5 HSPA4 GPC1 LAPTM4A TPRA1 PRSS23 MFGE8 NUCLEOLIN TAF9B RPLP0 ITPK1 ATP5F1D EWSR1 NRBP1 RTL8A EFHD2 TCP1 YARS2 CTDNEP1 C19orf53 MITD1 PIEZO1 TTYH3 WWC2 TLN1 ANXA2 FLII PKN1 ARF3 NPTX1 GTF2I NCOR2 HSPBP1 GAPDH NDUFV1 ATP6V1G1 DIAPH1 PRRC2B HARS2 COL4A2 KCTD1 SLC6A6 DLEC1 HPS3 RPL22 BAX SERBP1 SNRNP25 ZBTB7B GAA CLSTN1 ACTG1 RAB5IF MAP2K3 SCP2 DDHD2 ABHD17A TCOF1 MRPS2 MRC2 SPNS1 PSAT1 CHMP2A HNRNPUL1 LRPPRC SMAD3 YWHAQ PRC1 MSH2 FOXM1 EPHB4 MTCL1 DGKZ APP AP2B1 ADA ROCK1 LTBP3 OCIAD1 TGOLN2 SAT2 PRR13 WARS1 NUDT1 PDXK PWP1 ITGA3 CLIP1 NEDD9 FBXO21 NOP56 THAP4 EGFL7 FOSL2 PELP1 GDI2 EEF2 ZNF579 RAP2B S100A10 UBA2 RRBP1 DAPK1 POLDIP2 UBR4 MBOAT7 RP2 TMEM94 FADS1 E2F1 FZD2 MTDH STT3B RAD21 KMT2B DIMT1 CTDSP1 GSDME ZFP36L1 MLF2 LONP1 POLR2L LEMD3 SLC2A1 SSR2 GTF3C6 CUEDC1 ASAP1 AXL YWHAZ SCO1 HSP90B1 TPM1 MSN CNP CEP170B EIF1 KHSRP NR1H2 VPS51 SLC25A1 PAPPA FBXL18 THOC3 KLHL5 HEXA GGA3 NOMO2 SIPA1L3 SCD HGS SEC61A1 ANAPC5 MBD3 SMG5 AXIN1 ACOT2 HMGA1 WDR6 GADD45GIP1 TAGLN2 ERCC3 TPR EIF2AK4 ITGAV CANT1 UQCC3 INTS15 AHNAK FKBP2 BCL9L WWTR1 ATIC ICMT AMZ2 LIMCH1 MARVELD1 SLC26A2 AP1B1 TM4SF1 SF1 GRSF1 SEPTIN10 DST CDC37 MLLT1 PTPRJ PLAA CALM1 PSME3 XPO1 IER5 WDR45B DVL1 ESYT2 UBB SEPTIN9 CIC MAP4 KRT18 FBXW5 MFN2 PTPN1 PRKDC TM4SF18 CAPRIN1 KRT19 NRG1 PSMB2 ERH FN1 LAMC1 GSK3A DNM1 EPHA2 CD2BP2 WDR5 CKAP5 ATP5MC2 CCND3 NUDCD3 PLCD3 PGAM5 HMOX2 HNRNPR DHCR24 KIFC3 MCM6 TM9SF3 SMARCC1 HNRNPAB TAX1BP3 ARGLU1 ATG3 TRNP1 PPM1B PRMT2 UBAP2L TGIF1 SCRIB ATP2A2 HSPG2 KCTD3 ABHD4 PPP1R9B RRM2 CCND1 PEG10 LAPTM4B MPDU1 TIMM22 STC2 DAZAP1 EPHB2 NRDC METTL2A TRIB3 ERO1A LAS1L AEN RNF167 SLC7A5 CLN6 KIDINS220 SEC16A COTL1 ESYT1 MED1 RAI1 PFKP RAC1 UQCRQ METTL16 MPZL1 AKR1C2 EIF4H ZNF316 ANAPC13 SHC1 MAP7 EPHX1 THBS1 NQO2 TBC1D10B RBBP7 SCAF1 INTS1 PLK1 AMFR PFDN1 NCKAP1 DUT EMP3 PIK3R2 AP1M1 ZBTB7A ARRDC1 MED13L STAG2 DAG1 APLP2 SUZ12 PRKCA GNB5 TSR3 TESK1 CCNI SLC25A43 FASTKD4 TUBA1B NEK6 GNAL NCAPD2 EIF4EBP2 FAM199X ZMAT2 KCMF1 MMP24 CAVIN1 BAK1 DBNDD1 PSAP PTCD1 MRPS7 DROSHA NDST1 LMNB2 OS9 OSGIN1 POLD2 TIMM13 SEPHS2 OCRL WDR62 KIAA0930 CDS2 CYRIB NOP14 RPL15 FASN KCTD15 EPS8L2 PGGHG NXN HSPA2 CHLSN MEIS3 SMARCE1 CASC3 SCARA3 PSMD11 CSK FADS2 TFRC RNF216 MAFK RBX1 EEF1A2 PHC1 GALNT10 RRP12 CDC42 EGFR TNS3 RPUSD1 CNOT12 SLC2A4RG TWSG1 COL7A1 SH3BP5L ZNF598 MYC WNK1 ZFAND5 MEGF8 SNRNP200 MLPH YME1L1 PGRMC2 C1orf159 SPR TMEM219 ADAM10 TEAD1 DAPK3 NLN RPL36 FLNB BAD ARL1 ALDH3A1 STK11 GRHPR MPRIP RPL35A SAMD4B RBM47 ARF5 EIF4A1 ENTR1 NDUFB3 VCL GIPC1 HIP1 METTL13 ELOB CAPNS1 FKBP1A MAFG TNRC18 MCFD2 CTNNA1 KRT83 POLE PGD SERPINE2 RPL10 KRR1 SAFB2 TP53I3 ERGIC1 SON UNC119B CDR2L IGFBP6 ARL6IP1 AKT1S1 MLEC DHX57 FAT1 BRI3 GTF3C5 FTSJ3 NUCB1 CDC6 MED13 CUL3 LMF2 TNFRSF10B TWIST2 FTL ACTR2 AK2 IK INF2 CELF1 PJA2 MYH9 GRB2 RSPO3 EIF4G1 VCP ANP32A PHF20 APMAP NTHL1 LAMB1 MGAT1 CHD3 MYDGF UBE2I MRPS16 DDB1 DOCK5 MYADM GNG12 LTBR RPL19 SHARPIN THOP1 TMEM109 TAOK1 RECQL4 BCAR3 DCTN3 CLTA MKI67 TIMP2 FBN1 KRT86 DCBLD2 CYREN TP53I13 MRTO4 AGO1 CSGALNACT1 CCDC85C NASP DNMT1 TES PRPF8 EML4 SLC29A1 ARHGAP35 ZNF664 BIRC5 SERPINE1 RBM42 IRF2BPL LIF IRF2BP2 BOP1 CCT7 ATN1 ARPC2 BCL7C JUN RPS23 SOX12 VAMP3 SYNC MRPL58 ANKRD52 UBE2M BCL2L2 TIMELESS CSTF1 CTNND1 AGPAT5 FLNA FAM168B TRAF3 MYO1C INO80B ANKRD40 BUD31 SLC38A10 IGF1R PPAN YBX1 NOP16 YWHAB GALNT14 SLC4A2 DYNC1H1 TUBA1A CPSF6 C2orf68 VKORC1 AKR1C4 IPO9 TPM4 NIBAN2 PTP4A2 PTGES2 POLG SRXN1 PLEC CACYBP RPL28 SEC63 LMCD1 ESRRA UBQLN4 FBLIM1 LZTS2 HMGB2 ATRN TRIP6 TBL3 CLTC NECTIN2 ATP5MJ CDC25B CENPM DCAF6 SFN GNA13 MRPL21 PLCXD1 CYC1 ATF4 SEPTIN2 MFSD12 KMT2D PCBP1 EIF5B STAT1 SMC3 CMTM6 TGM2 CDC42EP1 PGAM1 ANKLE2 IGF2BP1 USP9X TCF25 BTBD2 RNF114 KRT80 RBM23 B3GAT3 SF3B2 NAA38 UNC93B1 EIF3B HSF1 NACC1 SLC5A6 BCAP31 BZW1 ALKBH5 RBM12 FJX1 HMCES IAH1 CIT SYNPO PRXL2B SMOX MRPS10 NIP7 ALDH3A2 PARP4 TEDC1 DNM1L ERF RBCK1 CHMP6 SACS CLPP ANLN RNF149 CTNNB1 NACA PFAS SGSM2 CELSR1 NOLC1 AHCYL1 SLC75A1 H3-3B LAMA5 SIGIRR EDC3 HSP90AB1 POGK NFIC KIF1C CHD1L G3BP1 IMMT CCDC85B WAC TMEM165 LARP1 RHPN2 ANAPC15 MYO10 SND1 DHCR7 GTF2H5 MAP4K4 GDI1 PFDN4 UBTF KATNB1 PCBD1 RBMXL1 RAB34 TGFBR2 SNU13 SPCS1 ALKBH7 SLC38A1 LRRFIP1 PLEKHG3 BCAM DDX21 ZNF768 GTF3C2 DHX15 IARS2 AGPAT3 CDC42EP4 MYO1E ARFIP2 GRWD1 DRG1 JAG1 SRRM2 SLC35B1 SPTAN1 ERLEC1 SLC1A5 TTL RRM1 ACBD6 ACTB CAND1 TPCN1 KRT81 JAG2 GTF2F1 MORF4L2 H2AZ2 KIF4A DYNC2I2 SPATS2L ANTKMT USF2 METRN POLR3C PRELID1 NF2 FKBP4 EIF3A CRIP1 NUP210

Column: 41587_2022_1505_MOESM12_ESM.xlsx-Supplementary_Fig_7j-Unnamed_1
Caption: Statistical source data for Supplementary Fig.7
Genes (5): ERH CDC6 SCP2 AMFR RPS8

Column: 41587_2022_1505_MOESM3_ESM.xlsx-Supplementary_Table_8-Unnamed_3
Caption: deposition25–27. Most other PUS enzymes are thought to be stand-alone enzymes that function without snoRNAs9,2**8**  Supplementary Tables 1–23
Genes (128): H3-3B MGST1 HNRNPC RTN3 RPL37A TOP2A P4HB TPM2 ZNF664 VPS35 DBR1 ATP5MJ CHCHD2 CDH23 AGPAT5 SKIC3 SLC2A4RG GTF2F2 SMOX HSP90AA1 ZFAND3 ENO1 UBA2 S100A6 IGBP1 ACSBG1 MAPKAP1 SRSF1 NRDC CAPRIN1 AIMP1 PRDX4 EIF4H ERLEC1 SCP2 RBCK1 HEXA TRPC4AP SNX3 HSPA9 RNF182 DSTN NDUFB3 COXFA4L2 TRIAP1 RBX1 EIF4G2 INTS1 BCAP31 CYC1 GTF3C6 KTN1 NSMAF BIRC5 ITFG1 TMEM167A XRCC6 TCF12 SLC39A1 SPTSSA LPCAT3 LSM3 ATP6V1A YWHAQ PHC1 BTF3 CCT2 KIF4A JPT2 ERH FDFT1 DHX30 UBE2D2 SYNCRIP LDHA EWSR1 AGRN OSTC TMEM126B FUCA2 FLOT1 TES LUC7L3 NPM1 STT3A ANKRD53 PDIA6 ELP2 RPSA2 ILF3 TRMT112 NAP1L1 AMFR XPOT HSPA4 GNAI3 SSB DKC1 RAE1 PFKP PARVB DYNLT3 STAU1 DBNDD2 LAPTM4A FKBP4 ANP32B BCOR EIF5 IFI30 METTL5 UBQLN1 TKFC TRIP6 NEK6 PPP1CC DCTN1 TMED9 SLX1B RPL22 FAU POP7 PPP1CB CDC6 MRPL3 HSP90B1 GTPBP1 RPS9

Column: 41587_2022_1505_MOESM3_ESM.xlsx-Supplementary_Table_21-Supplementary_Table_21
Caption: deposition25–27. Most other PUS enzymes are thought to be stand-alone enzymes that function without snoRNAs9,2**8**  Supplementary Tables 1–23
Genes (8): PUS7L TRUB2 TRUB1 PUS1 DKC1 PUS7 PUS3 PUSL1

Column: 41587_2022_1505_MOESM3_ESM.xlsx-Supplementary_Table_21-Unnamed_3
Caption: deposition25–27. Most other PUS enzymes are thought to be stand-alone enzymes that function without snoRNAs9,2**8**  Supplementary Tables 1–23
Genes (5): NDUFS2 SCP2 ERH CDC6 AMFR

Column: 41587_2022_1505_MOESM3_ESM.xlsx-Supplementary_Table_22-Supplementary_Table_22
Caption: deposition25–27. Most other PUS enzymes are thought to be stand-alone enzymes that function without snoRNAs9,2**8**  Supplementary Tables 1–23
Genes (19): AMFR INTS1 PGRMC2 DKC1 FAM168B YWHAQ AGPAT5 DAB2IP M6PR APP FKBP4 CDC6 CDC42 ZNF664 TRIP6 MSN SCP2 ERH GTPBP1
